Gene lists read by software from the paper's tables and supplementary files (Rummagene). Names were converted to human gene symbols, whatever the organism studied; row order is not kept.

Genes (9): APOD APOE AZGP1 CHGB CNTN1 LRG1 NPTX1 SERPINA3 VGF
Column: pr2c00014.nxml--protein
Caption: values and the ranges of variation of the target proteins concentration are reported in **Table 2**  Marker Proteins Concentrations (Ranges and Median) Determined in 11 CSF Samples from 5 Patients with Multiple Sclerosis as well as UniProt Accession Numbers, Q-Peptides Used for Quantification, Intraprotein Concordance (Median CV from All Samples), and Previously Reported Concentrations Determined by Mass Spectrometry and/or ELISAaAPOEAPODAACTZAGSCG1LRG1CH3L1CNTN1VGFNPTX1

Paper: PMC9171895
